Paper: PMC13708488
Gene lists read by software from the paper's tables and supplementary files (Rummagene). Names were converted to human gene symbols, whatever the organism studied; row order is not kept.

Column: v1.xml-Table_2-Formulation; v1.xml-Table_4-Formulation
Genes (9): F9, F8, F11, F2, F3, F5, F10, F7, ATP5PF
